Source: Rummagene, which extracts columns of genes from supplementary tables. Genes are given as human symbols even where the study used another organism, and not in the table's order.

Genes (8): CCL2, CCL7, DUSP2, DUSP4, DUSP5, DUSP6, GAPDH, SAMHD1
Column: jitc-14-1-s001.docx-0-Gene

Paper: PMC12853542
